Paper: PMC3914550
Source: Rummagene, which extracts columns of genes from supplementary tables. Genes are given as human symbols even where the study used another organism, and not in the table's order.

Column: BMRI2014-437096.nxml--CCN_proteins
Caption: cells, they have been implicated in the progression of bone metastases from other cancers (**Table 2**)  CCN proteins in metastatic bone cancersCCN1CCN2HigherCCN3CCN6CCN3 expression levels are higher in bone metastasis patients and positively correlated with malignancy in human prostate cancer cellsCCN4
Genes (5): CCN6, CCN2, CCN3, CCN1, CCN4
